Paper: PMC11504437
Gene lists read by software from the paper's tables and supplementary files (Rummagene). Names were converted to human gene symbols, whatever the organism studied; row order is not kept.

Column: biomedicines-12-02259.nxml-Table_1-Target_Antigen
Genes (13): NCAM1, THSD7A, HTRA1, CNTN1, PCDH7, NTNG1, PLA2R1, NELL1, SEMA3B, PCSK6, NDNF, TGFBR3, FAT1
